Gene lists read by software from the paper's tables and supplementary files (Rummagene). Names were converted to human gene symbols, whatever the organism studied; row order is not kept.

Genes (484): MAPK1, H3C10, KIF4B, RNF11, DOCK2, SH2B1, MMD, PRKACG, CLEC1B, KIF18A, MAPK3, GNAT3, PIK3R5, KIF3C, CCL5, COL1A1, TMEM140, JAK2, KIF20B, CD63, PRDX6, CFL1, ACTN1, RAB31, RAPGEF3, TUBB2B, KIF19, GNAQ, LEPROT, DAGLA, TPM1, RAC1, VAV3, F5, VWF, PPIA, DGKA, TAGLN2, CAP1, DOCK3, ANXA5, GNG11, MYLK, RHOA, SNCA, KIFAP3, KLC3, HLA-DRB3, MAFG, ITIH3, ITGB3, BLVRA, CYB5R1, ABCC4, PRKCB, THBS1, ITPR2, ZFPM2, TGFB1, H3C3, COL1A2, HABP4, TP53, PRKCG, MFN1, TRIM22, RBSN, ASAH1, DGKK, SERPINA4, GP1BA, HBG2, CALM1, CENPE, H3C4, PECAM1, HSPA5, KLC2, PTPN12, APOH, PTPN1, H3C7, GATA4, TUBA1A, VEGFD, PHACTR2, IFNA2, MICAL1, STXBP3, CLU, GNG3, RAP1A, PIK3R3, KIF21B, KIF1C, YPEL5, RHOB, F2, TMSB4X, PGRMC1, GAS6, EIF2AK1, HMG20B, FCER1G, PCYOX1L, DAPP1, CAPZA1, ADRA2A, TMX3, LHFPL2, DOCK4, VAV2, PIK3R6, SERPINA1, GNB4, CDC42, PRKCH, NAP1L1, HBD, IFNA17, RAB5A, IFNA21, AHSG, KIF21A, PLG, ITGB5, TIMP1, SIN3A, IFNA16, DOCK6, DGKG, KIF3B, TBXA2R, RGS10, NFE2, IFNA13, KIF5B, TUBB8, GTPBP2, SELP, TIMP3, GNG2, IGF1, PIK3R1, TGFB3, HDAC2, CSK, GNA14, ALDOA, MAX, RACGAP1, GNAS, MGLL, TUBAL3, EGF, CDK5, PDLIM1, H3C13, ADRA2B, PRKAR1B, KIF6, PPBP, GNAI2, IFNA10, KIF23, SHC1, TGFB2, BEX3, MAPK14, TUBB8B, H3C6, DGKQ, MAGED2, KIF9, SYTL4, GNG12, EHD2, ZFPM1, RAD51C, GNA13, F2R, PTPN11, KIF2A, RAF1, DGKH, TRPC3, TLN1, ISLR, HDAC1, MPIG6B, H2BC21, TUBA4A, WEE1, THPO, TUBA1C, TUBA3D, MPL, GNB5, KIF16B, KLC1, IRF2, AAMP, DGKE, RARRES2, KIF27, DGKI, KNG1, KIF11, DOCK1, TUBB4B, PRKAR2A, ITPK1, CTSW, PRKCQ, TUBB2A, PCDH7, GNG10, SERPING1, PHF21A, PDPN, APP, CFD, PPM1A, FLNA, CLEC3B, CTSH, MAFK, KIFC1, IFNA5, GNA12, H3-3B, KIF18B, ACTB, PLEK, TRPC7, EHD3, P2RY1, SNN, GNG13, RCOR1, ACTN2, WDR1, H2AC6, ODC1, RSU1, CD9, GATA2, CHID1, HRG, PIK3CB, ARRB2, GNAI3, KIF1A, H3C11, CDK2, F8, CAPZA2, ZNF185, CTTN, VPS45, PDPK1, H3C14, IFNA6, BCAR1, SERPINE1, KIF5A, DOCK10, SH2B2, CAPZB, H3C1, SERPINA3, SELENOP, PTGS1, GNA11, DAGLB, VEGFC, PF4V1, GRB2, TUBB1, WIPF1, KIFC2, SRC, SPP2, KIF26B, SOS1, KIF2C, MAFF, LEFTY2, PROS1, FERMT3, CD36, PTK2, SCCPDH, VAV1, TUBA8, SYK, RABGAP1L, KLC4, LCP2, AKAP1, DGKB, H3C12, TOR4A, CALU, MLH3, PIP4K2A, RYBP, IRF1, KIF12, CXCL5, PRKCZ, CRK, FHL1, H3C15, HGF, LY6G6F, HBG1, RASGRP2, PDGFB, AKT1, RAD51B, GNG7, GATA6, MAP3K7CL, GNG4, MYB, P2RY12, SPARC, PTPN6, VTI1B, MMRN1, DOCK11, FGA, PIK3CA, ADRA2C, DGKD, KIF13B, H3-3A, DOCK8, ENDOD1, EHD1, KIF1B, CD109, BRPF3, DOCK5, IGF2, ALB, CABLES1, FYN, IFNB1, TAX1BP3, PLA2G4A, APOOL, GATA3, GP6, GNG8, TSC22D1, RAPGEF4, ITIH4, SRGN, ECM1, H3C2, TUBB6, FN1, GP5, GNAI1, CARMIL1, GATA5, PSAP, AKAP10, PRKCD, KIF22, LCK, SERPINF2, ITPR3, PIK3CG, TF, GNGT2, PRKCE, H3C8, IFNA8, KIF15, ORM2, TUBA4B, LAMP2, KIF4A, FAM3C, TUBB4A, GNA15, GNB2, TUBA3E, DGKZ, CABLES2, F13A1, SOD1, GNG5, INPP5D, RUFY1, PF4, VEGFA, GNB1, F2RL2, CYRIB, ABHD6, TUBA3C, PLCG2, CDC37L1, MPP1, PRKAR2B, HBB, GP9, GP1BB, JMJD1C, ABHD12, HBE1, TTN, DOCK7, ITPR1, IFNA4, ARRB1, KIF26A, KIF2B, FGG, KDM1A, QSOX1, TNFSF4, KIF20A, PRKACA, PFN1, STXBP2, CTSA, STX4, A2M, RASGRP1, ITGA2B, APLP2, RAC2, DOCK9, MANF, LAT, RAB27B, APOA1, PRKAR1A, ACTN4, LYN, MFN2, AK3, TRPC6, ABL1, APBB1IP, VEGFB, IFNA14, ORM1, GNGT1, VCL, SCG3, GATA1, CBX5, FGB, RHOG, PRKACB, NRGN, PRUNE1, KIF3A, TUBB3, OLA1, PDGFA, KIF25, PRKCA, GNB3, MFAP3L, TEX264, YWHAZ, SH2B3, F2RL3, TUBA1B, HBA1, PIK3R2, RAP1B, IFNA1, IFNA7, GLA, NHLRC2, LGALS3BP
Column: peerj-14-21655-s006.xlsx-gene-A1BG

Genes (37): SERPINA1, RASGRP1, WDR1, DAPP1, TBXA2R, ITPK1, INPP5D, DOCK7, ANXA5, AKT1, BCAR1, VCL, GNG4, DGKD, GNB2, MFN2, BLVRA, KIF20A, PIK3R3, RAC2, KIF22, WEE1, SPARC, COL1A1, COL1A2, GP1BA, CTSH, PLEK, PDPN, TUBB8, ACTN4, RAB31, AAMP, GNA11, TIMP1, GAS6, TRIM22
Column: peerj-14-21655-s008.xlsx-Sheet1-Gene

Paper: PMC13525761
